Source: Rummagene, which extracts columns of genes from supplementary tables. Genes are given as human symbols even where the study used another organism, and not in the table's order.

Genes (23): TXNRD1, SELENOW, GPX3, DIO3, SELENON, DIO1, GPX2, SELENOP, SELENOK, GAPDH, TXNRD2, SELENOM, SELENOS, TXNRD3, GPX1, SELENOF, DIO2, GPX4, SELENOO, SELENOI, SELENOT, SELENOH, ACTB
Column: mmc1.docx-1-Gene
Caption: Multimedia component 1

Genes (9): SELENOW, GPX1, ACTB, SELENOP, GPX3, SELENON, GPX4, MSRB1, SELENOF
Column: mmc1.docx-2-Antibody
Caption: Multimedia component 1

Genes (8): TXNRD2, DIO3, DIO1, TXNRD3, GPX2, SELENOI, DIO2, SELENOS
Column: mmc1.docx-3-Se_mg_kg
Caption: Multimedia component 1

Paper: PMC9516478
